Paper: PMC7954323
Source: Rummagene, which extracts columns of genes from supplementary tables. Genes are given as human symbols even where the study used another organism, and not in the table's order.

Column: pcbi.1008708.s046.xlsx-Sheet1-Gene
Caption: from HPA, could be mapped to one of the 125 human MXE genes (see **S2 Table**)  List of druggable MXE targets.(XLSX)  Click here for additional data file
Genes (35): ADK, CACNA1A, CACNA1B, CACNA1C, CACNA1D, CHD1, DNMT1, FCGR1A, FGFR1, FGFR2, FGFR3, GLRA2, GRIA1, IDE, IL2RB, IMPDH1, ITGB1, KCNMA1, KCNQ2, MAP2, MAPT, MGAM, PDE3A, PSMB2, RARG, SCN1A, SCN2A, SCN3A, SCN5A, SCN9A, SLC12A1, SLC8A1, SNAP25, TNFRSF8, TPK1

Column: pcbi.1008708.s045.xlsx-Human-ENSG00000003989
Caption: our dataset, each organism has over one hundred MXE containing genes (Fig 2A, see **S1 Table**)  List of MXE genes.(XLSX)  Click here for additional data file
Genes (121): ABCC9, ACSL1, ACSL6, ACTN2, ACTN4, ADAM23, ADGB, ASIC2, ATE1, ATP8A1, CACNA1A, CACNA1C, CACNA1D, CALU, CAMK2D, CDC42, CEACAM1, CLDN10, CLDN18, COL5A1, CORO6, CREM, CYP4F3, CYTH1, DCUN1D2, DEFB110, DNM1, DNM2, DPF1, EMID1, EYA4, FYN, GALNT7, GC, GCNT2, GLRA2, GRIA1, GRIA2, HBG2, HNRNPK, HNRNPL, IFITM2, IL32, IQSEC2, ITGB1, IWS1, KCP, KIF1A, KLRC2, KRAS, LAMP2, LMO1, MAPK14, MAPK8, MARVELD3, MEF2A, MEF2D, MINK1, MKRN1, MKX, MTHFSD, MYL1, MYL6, NADK, OGDH, OPA3, OTOF, P4HA1, P4HA2, PCID2, PFKP, PFN2, PGM1, PHKB, PITPNB, PKM, POU2F3, PRKCB, PRKG1, PRSS1, PRSS2, PSG11, PSG8, PSMD6, RAB6A, RARG, RBFOX1, RBMY1B, RELCH, RGS9, RNF128, RPL23A, SCN2A, SCN3A, SCN5A, SCN8A, SCN9A, SLC12A1, SLC25A3, SLC39A14, SLC44A2, SLC44A5, SLC8A3, SNAP25, STK11, STX2, STX3, SWI5, SYBU, TEAD3, TMEM143, TNC, TOP3A, TPM2, TPM3, TRIM46, UBE2D2, UBE2D3, UBR2, ZNF180, ZNF875
